Paper: PMC4825932
Source: Rummagene, which extracts columns of genes from supplementary tables. Genes are given as human symbols even where the study used another organism, and not in the table's order.

Column: pgen.1005947.s021.xlsx-Sheet1-Parameter
Caption: in each iteration and all the remaining parameters can be subsequently estimated (S1 Text, **S11 Table**)  GenoSkyline parameter estimates for brain tissue.(XLSX)  Click here for additional data file
Genes (9): PSMD8, CENPV, EXOSC6, EZR, MAPK1, TCEAL1, TP63, COIL, TPPP3
